Paper: PMC8922043
Source: Rummagene, which extracts columns of genes from supplementary tables. Genes are given as human symbols even where the study used another organism, and not in the table's order.

Column: ijgm-15-2727.nxml--Description
Caption: STAT5A and IL-13, Th17 cells (STAT3 and IL-17A), Tregs (FOXP3, CCR8, STAT5B and TGFB1) (**Table 3**)  Correlation Analysis Between BTG2 and Markers of Immune Cells in Lung Adenocarcinoma from the TIMER DatabaseCorCD8+ T cellCD8BT cell (general)CD3ECD2B cellCD79AMonocyteCD115 (CSF1R)TAMCD68IL-10M1 MacrophageIRF5COX2 (PTGS2)M2 MacrophageVSIG4MS4A4ANeutrophilsCD11 b (ITGAM)CCR7Natural killer cellKIR2DL3KIR2DL4KIR3DL1KIR3DL2KIR3DL3KIR2DS4Dendritic cellHLA-DQB1HLA-DRAHLA-DPA1BCDA-1 (CD1C)BDCA-4 (NRP1)CD11c (ITGAX)Th1STAT4STAT1IFN-γ (IFNG)TNF-α (TNF)Th2STAT6STAT5AIL-13TfhIL-21Th17IL-17ATregCCR8STAT5BTGF-β1 (TGFB1)Exhausted T cellsCTLA4LAG3TIM-3 (HAVCR2)GZMB
Genes (32): CCR7 STAT5A CD79A IL10 HLA-DQB1 CCR8 HLA-DRA STAT6 STAT4 CD68 KIR2DL3 KIR3DL2 STIM1 CTLA4 CD2 STAT1 GZMB KIR3DL3 HLA-DPA1 KIR2DS4 STAT5B MS4A4A CD8B KIR3DL1 CD8A IRF5 IL17A KIR2DL4 LAG3 IL13 VSIG4 CD3E
